Paper: PMC11071248
Source: Rummagene, which extracts columns of genes from supplementary tables. Genes are given as human symbols even where the study used another organism, and not in the table's order.

Column: 13044_2024_196_MOESM1_ESM.xlsx-Additional_file_1-Additional_file_1_Panel_of_cancer-related_genes_examined_using_next-generation_sequencing
Genes (24): ABL1 ACTN4 AKT1 AKT2 AKT3 ALK APC AR ARAF ARID1A ARID2 ASXL1 ATM ATRX AXIN1 AXL BAP1 BARD1 BCL2L11 BRAF BRCA1 BRCA2 BRIP1 CARD11

Column: 13044_2024_196_MOESM1_ESM.xlsx-Additional_file_1-Unnamed_1
Genes (24): CCND1 CD274 CD79B CDH1 CDK12 CDK4 CDKN2A CHEK2 CREBBP CRKL CSF1R CTNNB1 CUL3 DDR2 DNMT3A ECT2L EGFR ENO1 EP300 EPCAM ERBB2 ERBB3 ERBB4 ESR1

Column: 13044_2024_196_MOESM1_ESM.xlsx-Additional_file_1-Unnamed_2
Genes (24): EZH2 FANCA FANCD2 FANCE FBXW7 FGFR1 FGFR2 FGFR3 FGFR4 FH FLT3 GNA11 GNAQ GNAS GRIN2A HRAS IDH1 IDH2 IGF1R IGF2 IL7R JAK1 JAK2 JAK3

Column: 13044_2024_196_MOESM1_ESM.xlsx-Additional_file_1-Unnamed_3
Genes (24): KDM6A KDR KEAP1 KIT KMT2D KRAS MAP2K1 MAP2K2 MAP2K4 MAP3K1 MAP3K4 MDM2 MDM4 MET MLH1 MSH2 MSH6 MTOR MYC MYCN MYD88 NF1 NF2 NFE2L2

Column: 13044_2024_196_MOESM1_ESM.xlsx-Additional_file_1-Unnamed_4
Genes (24): NOTCH1 NOTCH2 NOTCH3 NPM1 NRAS NRG1 NT5C2 NTRK1 NTRK2 NTRK3 PALB2 PBRM1 PDGFRA PDGFRB PIK3CA PIK3R1 PIK3R2 PMS2 POLD1 POLE PRKCI PTCH1 PTEN RAC1

Column: 13044_2024_196_MOESM1_ESM.xlsx-Additional_file_1-Unnamed_5
Genes (23): RAC2 RAD51C RAF1 RB1 RET RHOA ROS1 SETBP1 SETD2 SMAD4 SMARCA4 SMARCB1 SMO SPOP SRC STAT3 STK11 TP53 TSC1 TSC2 VHL WT1 XPC

Column: 13044_2024_196_MOESM1_ESM.xlsx-Additional_file_1-Unnamed_7
Genes (11): ALK BRAF FGFR1 FGFR2 FGFR3 NRG1 NTRK1 NTRK2 NTRK3 RET ROS1
